Gene lists read by software from the paper's tables and supplementary files (Rummagene). Names were converted to human gene symbols, whatever the organism studied; row order is not kept.

Genes (309): ABCG8 ACAD10 ACOT11 ACTR2 ACTRT2 ACVR2A ADAM19 ADAMTS7 ADGRF3 ADSL AEBP2 AGPAT4 ALDH2 ALG9 AMT ANGPTL4 ANKDD1A ANKRD1 ANKRD11 ANKS1B AOC1 AP4B1 APOF ARFGEF2 ARHGAP26 ARHGAP42 ARID4A ARL4C ARLN ARNT ATP1B1 ATP2B1 B3GNT8 B4GALNT2 BACH1 BCL11A BHLHE23 BMAL1 BMP1 BMPR2 C11orf58 C1GALT1 C1RL C1S C5 CALCRL CARF CCDC158 CCNL1 CDC123 CDC25A CDH12 CDKN1A CDKN2B CFDP1 CLCN6 CLINT1 COL4A1 COL4A2 CORO6 CPNE5 CRISPLD2 CTAGE1 CTSH CTSK CTSS CTTN CWF19L2 CXCR4 CYP46A1 CYP7B1 DAB2IP DAGLB DARS1 DCAF16 DCLRE1B DDI1 DDX59 DEF6 DHX36 DNAH17 DSTN EBF1 EDNRA EFNA5 EHMT1 EIF3E EMC2 ETV4 EYA4 FAM117B FAM220A FBXL20 FBXW7 FER FGD5 FGD6 FGF5 FHL1 FIGN FLT1 FNBP4 FNDC1 FNDC3B FOLH1 FOXC1 FURIN GARIN6 GDPD4 GEM GGCX GGT7 GHSR GIGYF2 GINM1 GLP1R GNGT2 GOSR2 GSDMB GSTT2B GUCY1A1 GUCY1A2 GUCY1B1 HACD1 HDGFL1 HECTD4 HHAT HHIPL1 HIVEP2 HLA-F HMGA1 HNRNPUL1 HORMAD1 HOXC4 HTRA1 IAH1 IL18RAP IL6R INA INPP5B IRS1 ITPKA JCAD KCNE2 KCNJ13 KCNK5 KLF4 LCORL LIMCH1 LIPA LMOD1 LOX LOXL1 LOXL4 LRBA LRP1 MACC1 MAD1L1 MAD2L1 MAP3K11 MAP3K7CL MAT2A MC4R MERTK MFGE8 MIA3 MORF4L1 MRAS MRPL2 MRPS6 MRTFA MSANTD4 MTHFR N4BP2L2 NBEAL1 NCOA6 NEDD9 NEK9 NIPAL4 NME1 NME2 NME7 NOC3L NOS3 NOTCH4 NR2C2 NRIP1 NRP1 NT5C2 NUP160 OAZ2 OR2J3 OR4B1 OSM P2RX3 P4HA2 PAFAH1B1 PAK1 PCNX3 PDE8A PDGFD PDS5B PDXK PHACTR1 PHB1 PHOSPHO1 PID1 PIK3CG PLCG2 PLEKHG1 PLPP3 PLTP PNPLA7 POC1B POLR2B PPFIA1 PPP2R1B PRDM16 PREX1 PROCR PTK7 PTPRJ RAB44 RAC1 RAD54B RBBP8 REST RHCG RPL13 RPL6 RPP30 RPS6KA1 RRBP1 RRP1B RTF1 SAMD3 SAYSD1 SELENOI SEMA5A SERPINA1 SF3A1 SF3A3 SHISA4 SHROOM3 SIK2 SKI SLC10A7 SLC17A9 SLC22A3 SLC22A4 SLC5A3 SMG6 SMIM29 SMUG1 SNX10 SOD2 SOX6 SPECC1L SPRYD4 SRFBP1 SRR SSH2 STAT6 STN1 STOML1 SUMO1 SVEP1 SWAP70 TAGLN2 TCF7L2 TDRKH TENT5A TERT TGFB1 THOC5 TIMP2 TMEM106B TMEM116 TMEM176A TMEM200A TMEM41B TMEM91 TMUB1 TNFSF10 TNS1 TPO TRAF1 TSPAN14 TTC29 TTC32 TWIST1 UFL1 USP10 VAMP8 VPS11 WDR11 WDR12 WT1 ZBBX ZC2HC1C ZC3H12D ZC3HC1 ZEB2 ZFPM2 ZNF143 ZNF397 ZNF652 ZNF76 ZNF827
Column: mmc2.xlsx-Table_S1-Unnamed_2

Genes (308): ABCG8 ACAD10 ACOT11 ACTR2 ACTRT2 ACVR2A ADAM19 ADAMTS7 ADGRF3 ADSL AEBP2 AGPAT4 ALDH2 AMT ANGPTL4 ANKDD1A ANKRD1 ANKRD11 ANKS1B AOC1 AP4B1 APOF ARFGEF2 ARHGAP26 ARHGAP42 ARID4A ARL4C ARLN ARNT ATP1B1 ATP2B1 B3GNT8 B4GALNT2 BACH1 BCL11A BHLHE23 BMAL1 BMP1 BMPR2 C11orf58 C1GALT1 C1RL C1S C5 CALCRL CARF CCDC158 CCNL1 CDC123 CDC25A CDH12 CDKN1A CDKN2B CFDP1 CLCN6 CLINT1 COL4A1 COL4A2 CORO6 CPNE5 CRISPLD2 CTAGE1 CTSH CTSK CTSS CTTN CWF19L2 CXCR4 CYP46A1 CYP7B1 DAB2IP DAGLB DARS1 DCAF16 DCLRE1B DDI1 DDX59 DEF6 DHX36 DNAH17 DSTN EBF1 EDNRA EFNA5 EHMT1 EIF3E EMC2 ETV4 EYA4 FAM117B FAM220A FBXL20 FBXW7 FER FGD5 FGD6 FGF5 FHL1 FIGN FLT1 FNBP4 FNDC1 FNDC3B FOLH1 FOXC1 FURIN GARIN6 GDPD4 GEM GGCX GGT7 GHSR GIGYF2 GINM1 GLP1R GNGT2 GOSR2 GSDMB GSTT2B GUCY1A1 GUCY1A2 GUCY1B1 HACD1 HDGFL1 HECTD4 HHAT HHIPL1 HIVEP2 HLA-F HMGA1 HNRNPUL1 HORMAD1 HOXC4 HTRA1 IAH1 IL18RAP IL6R INA INPP5B IRS1 ITPKA JCAD KCNE2 KCNJ13 KCNK5 KLF4 LCORL LIMCH1 LIPA LMOD1 LOC124906010 LOX LOXL1 LOXL4 LRBA LRP1 MACC1 MAD1L1 MAD2L1 MAP3K11 MAP3K7CL MAT2A MC4R MERTK MFGE8 MIA3 MORF4L1 MRAS MRPL2 MRPS6 MRTFA MSANTD4 MTHFR N4BP2L2 NBEAL1 NCOA6 NEDD9 NEK9 NIPAL4 NME1 NME2 NME7 NOC3L NOS3 NOTCH4 NR2C2 NRIP1 NRP1 NT5C2 NUP160 OAZ2 OR2J3 OR4B1 OSM P2RX3 P4HA2 PAFAH1B1 PAK1 PCNX3 PDE8A PDGFD PDS5B PDXK PHACTR1 PHB1 PHOSPHO1 PID1 PIK3CG PLCG2 PLEKHG1 PLPP3 PLTP PNPLA7 POC1B POLR2B PPFIA1 PPP2R1B PRDM16 PREX1 PROCR PTK7 PTPRJ RAB44 RAC1 RAD54B RBBP8 REST RHCG RPL13 RPL6 RPP30 RPS6KA1 RRBP1 RRP1B RTF1 SAMD3 SAYSD1 SELENOI SEMA5A SERPINA1 SF3A1 SF3A3 SHISA4 SHROOM3 SIK2 SKI SLC10A7 SLC17A9 SLC22A3 SLC22A4 SLC5A3 SMG6 SMIM29 SMUG1 SNX10 SOX6 SPECC1L SPRYD4 SRFBP1 SRR SSH2 STAT6 STN1 STOML1 SUMO1 SVEP1 SWAP70 TAGLN2 TCF7L2 TDRKH TENT5A TERT TGFB1 THOC5 TIMP2 TMEM106B TMEM116 TMEM176A TMEM200A TMEM41B TMEM91 TMUB1 TNFSF10 TNS1 TPO TRAF1 TSPAN14 TTC29 TTC32 TWIST1 UFL1 USP10 VAMP8 VPS11 WDR11 WDR12 WT1 ZBBX ZC2HC1C ZC3H12D ZC3HC1 ZEB2 ZFPM2 ZNF143 ZNF397 ZNF652 ZNF76 ZNF827
Column: mmc2.xlsx-Table_S1-Unnamed_10

Genes (13): BBS9 C12orf57 C2 C3 C4A C5 C6 C7 C9 NUCLEOLIN PLAC8 SUPT20H TBL1XR1
Column: mmc3.xlsx-Table_S2-Unnamed_2

Genes (20): ADAMTS7 ALDH2 C1S COL4A2 CRISPLD2 CTTN DSTN FHL1 GEM HHIPL1 LMOD1 LOXL1 LRP1 MFGE8 PDGFD PLPP3 RBPMS2 TCF21 TIMP2 TNS1
Column: mmc4.xlsx-Table_S3-Table_S3; mmc6.xlsx-Table_S5-Table_S5; mmc11.xlsx-Table_S10-Table_S10

Genes (15): ACAD10 C1S COL4A2 CTTN CYP46A1 DDI1 DSTN GEM LOXL1 PLPP3 SHISA4 STAT6 TIMP2 TNS1 USP10
Column: mmc4.xlsx-Table_S3-Unnamed_11

Genes (17): ADAMTS7 ALDH2 C1RL COL4A2 CRISPLD2 FHL1 HHIPL1 LMOD1 LRP1 MFGE8 PLPP3 PPFIA1 RAD54B RRBP1 STOML1 TIMP2 TNS1
Column: mmc4.xlsx-Table_S3-Unnamed_12

Genes (18): ADAMTS7 ALDH2 C1S COL4A2 CRISPLD2 CTTN DDI1 DSTN FHL1 GEM HHIPL1 LMOD1 MRPS11 PLPP3 STAT6 STOML1 TIMP2 TNS1
Column: mmc4.xlsx-Table_S3-Unnamed_13

Genes (8): C1S CHRNB4 COL4A2 HHIPL1 LMOD1 PDGFD PLPP3 TNS1
Column: mmc4.xlsx-Table_S3-Unnamed_14

Genes (11): ADAMTS7 C1S COL4A2 DDI1 FHL1 GEM HHIPL1 LRP1 MFGE8 PLPP3 TNS1
Column: mmc4.xlsx-Table_S3-Unnamed_15

Genes (910): AADAT ABCA10 ABCA6 ABCA8 ABCA9 ABCB9 ACAT2 ACO1 ACSL5 ADAM8 ADAMTS15 ADAR ADGRG1 ADGRL1 ADIRF ADM ADORA2A AFF2 AGRN AHNAK2 AK4 AK5 AKAP17A AKR1B1 AKR1B10 ALDH5A1 ALOXE3 AMIGO2 AMPD3 ANGPT1 ANGPTL1 ANGPTL4 ANK2 ANK3 ANKFY1 ANKH ANKIB1 ANKK1 ANKRD34A ANKRD36 ANKRD44 ANXA10 APLN APOBEC3G APOL1 APOL2 APOL3 APOL6 ARB2A ARHGAP20 ARHGAP29 ARID3A ARL4C ARSL ASS1 ASTN2 ATF3 ATP10A ATP2A3 B2M BAIAP2L1 BATF2 BCL11A BCL2A1 BEND6 BIRC2 BIRC3 BNC1 BNIP3 BORCS5 BRCA2 BRF1 BRIP1 BRSK1 BST2 BTG2 BTG3 BTN2A1 BTN3A1 BTN3A2 BTN3A3 C11orf87 C11orf96 C1QTNF1 C1QTNF5 C1QTNF6 C1R C1S C3AR1 C3orf80 C4orf33 C5 C6orf58 CABYR CACHD1 CACNA1C CACNA2D3 CACNG8 CALCRL CALHM2 CAMK2D CAMK2N1 CARD10 CARD16 CARHSP1 CASP1 CASP10 CASP7 CAVIN2 CBLN2 CBX2 CCDC71L CCDC85A CCL2 CCL20 CCL3 CCL5 CCL7 CCL8 CCN2 CCNJL CD163L1 CD248 CD274 CD38 CD68 CD82 CD83 CDCA5 CDH10 CDH4 CDH6 CELF2 CERK CFAP251 CFAP69 CFB CFH CFLAR CHAC1 CHN1 CILK1 CIMAP1B CLCF1 CLDN1 CLDN14 CLN8 CLSPN CLYBL CMKLR2 CMPK2 CMTR1 CNKSR2 CNP CNTNAP3B COBLL1 COL10A1 COL24A1 COL8A1 COLEC12 COQ8B COXFA4L2 COXFA4L3 CPA4 CPED1 CPM CPNE7 CRABP2 CREG1 CRPPA CRYBG1 CSF2 CSF3 CSPG4 CTSS CTXN1 CXCL1 CXCL16 CXCL2 CXCL3 CXCL5 CXCL6 CXCL8 CYB5R2 CYP27B1 CYP3A5 D2HGDH DAAM1 DAZL DBNDD1 DCAF4 DCLK3 DCN DDIT4 DDX60 DDX60L DEPTOR DHX58 DIRAS3 DKK2 DMAC1 DNAH5 DNAJB9 DOCK10 DRAM1 DTNA DTX2 DTX3L DTX4 DUSP16 DYNC2H1 DYSF EDNRA EDNRB EEF1B2 EFNB2 EFR3B EHD1 EHF EIF2AK2 ELF3 ELN ELOVL7 EML1 ENGASE EPB41L3 EPGN EPHA4 EPHB6 EPHX1 EPSTI1 ERAP1 ERAP2 EREG ERN1 ESPL1 ETS1 ETV1 EVC EVI2B F3 F8A2 FAM111A FAM167A FAM171A2 FAT4 FBXO32 FBXO6 FER1L6 FGF1 FGF11 FGF14 FGF16 FGF2 FICD FLOT1 FMN1 FNDC4 FOXC2 FOXO3B FRK FRMPD4 FRY FZD1 FZD3 G0S2 GABBR2 GAL3ST4 GALM GALNT10 GAP43 GASK1B GBP1 GBP2 GBP3 GBP4 GBP5 GCAT GCH1 GCNT4 GDF5 GDF6 GDNF GFPT2 GHR GINS1 GK GMPR GNA15 GPER1 GPR68 GPRC5B GRAMD1A GSAP GTSE1 H1-0 H2AC18 H2BC21 HACD1 HAPLN3 HAS1 HAS3 HBEGF HDAC9 HECW2 HELZ2 HEPHL1 HERC5 HERC6 HES1 HES2 HEY1 HEY2 HFE HGF HHEX HHIP HJURP HLA-A HLA-B HLA-C HLA-E HLA-F HMCN1 HNMT HOMEZ HPSE HS3ST3B1 HS6ST3 HSD11B1 HSD17B14 HSD3B7 HSPB6 ICAM1 ICOSLG ID1 IER3 IER5L IFI16 IFI27 IFI30 IFI35 IFI44 IFI44L IFI6 IFIH1 IFIT1 IFIT2 IFIT3 IFIT5 IFITM1 IFITM2 IFITM3 IFNAR2 IFNGR2 IGFBP3 IGSF10 IKBKE IKZF2 IL11 IL15 IL15RA IL17RD IL18BP IL1A IL1B IL1RAP IL1RN IL20RB IL24 IL32 IL36RN IL4I1 IL6 IL7 IL7R IMMP1L INHBA INPP5D INSIG2 IRAK2 IRF1 IRF7 IRF9 ISG15 ISG20 ISLR ISLR2 ISOC1 ITGA1 ITGA10 ITGA11 ITGA3 ITGA6 ITGAE ITGB8 KANTR KAZALD1 KCNJ15 KCNJ8 KCNK1 KCNN3 KCNN4 KCNQ5 KCTD12 KCTD16 KDM7A KIAA1755 KIF18B KIF21A KIF24 KIF26B KIFC2 KLF4 KLHL13 KLHL4 KNDC1 KPTN KRT18 KRT19 KRT34 KRT8 KRTAP2-3 KRTAP7-1 KYNU LACC1 LAMB3 LAMP3 LAP3 LDB2 LGALS3BP LGALS9 LGMN LIF LIPA LMO7 LMTK3 LNX1 LOXL4 LRFN4 LRIG1 LRRC15 LRRC2 LRRC20 LRRN3 LSM8 LUM LUZP2 LY6E LYN LYPD1 MAB21L1 MAB21L2 MAFF MALL MAML3 MAN1A1 MAP2 MAP3K5 MAP3K8 MARCHF3 MASTL MBP MCF2L2 MDGA1 MEF2C MEIS1 MEST MEX3A MFAP3L MFHAS1 MFSD2A MGAM MGARP MGAT4C MGP MID1 MLLT3 MMP12 MMP16 MMP3 MMRN2 MOB3C MOV10 MPP2 MPZL1 MRAP2 MRGPRF MSC MSR1 MT-CO3 MT-CYB MT1E MT2A MTCL1 MTHFD2L MTSS1 MTURN MTUS1 MX1 MX2 MXRA8 MYB MYD88 MYOCD N4BP1 NAALADL2 NAMPT NCALD NCAM1 NCKAP5 NDNF NECTIN1 NECTIN3 NEDD4L NEIL3 NES NFE2L3 NFKB1 NFKB2 NFKBIA NFKBIE NFKBIZ NHSL2 NINJ1 NLGN1 NLRC5 NMI NOTCH3 NOVA2 NOX5 NPR3 NPTX1 NPTXR NR2F1 NR2F2 NR4A2 NR4A3 NRCAM NRG1 NRP2 NRXN2 NT5DC2 NT5E NTN1 NTSR1 NUAK2 NUDT6 NUTM2D NYNRIN OAS1 OAS2 OAS3 OASL OGFR OGFRL1 OLFML3 OLR1 ORC1 OSBP2 OSBPL6 OSGIN2 OTUD3 OXTR P2RX4 P3H2 P4HA1 PAG1 PAK3 PARP10 PARP12 PARP14 PARP6 PARP9 PATL1 PBX1 PC PCDH1 PCDH10 PCDH18 PCDH7 PCDH9 PCDHGB3 PCK2 PDCD1LG2 PDE2A PDE4B PDGFD PDGFRA PDK1 PDPN PDZRN3 PECR PFAS PFKFB4 PGAP1 PHEX PHF11 PHKA1 PID1 PIGA PIK3C2B PILRA PIM1 PIM2 PIM3 PKMYT1 PLAAT4 PLAT PLCD3 PLCL2 PLEKHA4 PLN PLPP3 PLSCR1 PLVAP PLXDC2 PLXNA2 PLXNA4 PLXND1 PML PMP22 PNMA8A PNPT1 PODN PPARD PPM1K PPP2R3B PPP3CC PPP4R4 PRAG1 PRDM1 PRDM16 PRG2 PRKCE PRLR PRRG4 PSG5 PSMB10 PSMB8 PSMB9 PSME1 PSME2 PTGES PTGS1 PTGS2 PTPRB RAB30 RAB42 RAD51AP1 RAPGEF5 RASGRP1 RASSF2 RASSF9 RBM24 RBM47 RCAN1 RCSD1 REEP2 RELB RELN RESF1 RFLNA RFLNB RFPL4B RFTN2 RGS2 RGS3 RGS4 RHOBTB1 RIGI RIPK2 RIPK4 RND1 RNF144A RNF144B RNF213 RNF31 ROR1 RORA RPL7 RPS3A RRAD RSAD2 RSPO3 RTL5 RTP4 SALL2 SAMD4A SAMD9 SAMD9L SAMHD1 SAT1 SCG2 SCG5 SCN9A SDC1 SDSL SECTM1 SELE SELENOM SERPINA1 SERPINA9 SERPINB10 SERPINB2 SERPINB4 SERPINB7 SERPINB9 SERPING1 SESN3 SETBP1 SFRP1 SGIP1 SHFL SHH SHISA5 SIPA1L2 SLAMF8 SLC11A2 SLC12A8 SLC14A1 SLC15A3 SLC16A6 SLC22A4 SLC25A28 SLC25A37 SLC29A4 SLC2A1 SLC2A6 SLC30A4 SLC35F3 SLC39A14 SLC39A8 SLC41A2 SLC43A3 SLC4A3 SLC6A9 SLC7A2 SLC7A7 SLCO2B1 SLCO5A1 SLFN12 SLFN5 SLITRK4 SLX1B SMAD9 SMPD2 SNAI1 SNCG SOCS3 SOD2 SORBS2 SOX11 SOX9 SP100 SP110 SP4 SPATA13 SPEG SPEN SPSB4 SQOR SSTR1 SSX2IP ST3GAL1 ST3GAL5 STAC STARD10 STARD13 STAT1 STAT2 STAT4 STC1 STEAP1 STEAP2 STIL STMN3 STON1 STOX2 STRA6 STX11 SUCNR1 SULT1B1 SULT1E1 SUSD6 SYNGR3 SYT1 SYT14 SYTL3 TAP1 TAP2 TAPBPL TCAF2 TCF7 TCIM TDRD7 TENM4 TENT5A TEP1 THBD THEMIS2 TIFA TIMP3 TIPE3 TLR2 TLR3 TM4SF1 TMEM119 TMEM132A TMEM140 TMEM182 TMEM200A TMEM217 TMEM35A TMEM39A TMEM62 TMOD1 TNC TNFAIP2 TNFAIP3 TNFAIP6 TNFAIP8 TNFRSF10D TNFRSF11B TNFRSF19 TNFRSF1B TNFSF10 TNFSF13B TNIP1 TNIP3 TNXB TOP6BL TOX TRABD2A TRAF1 TRAF3IP2 TRANK1 TREM1 TRERF1 TREX1 TRHDE TRIB2 TRIM14 TRIM21 TRIM22 TRIM25 TRIM34 TRIM36 TRIM38 TRIM45 TRIM5 TRIM69 TRIO TRPA1 TTK TTLL4 TTN TUBB3 TXNIP TYMP UACA UBA7 UBE2L6 UGCG UNC93B1 USP18 USP54 UXS1 VAT1L VCAM1 VCAN VEGFC VIPR1 VNN1 VWA5A VXN WDR90 WNT5A WT1 WTAP WWC1 XAF1 XDH YPEL2 ZBTB37 ZC3H12A ZC3H12C ZC3HAV1 ZCCHC2 ZDHHC14 ZEB2 ZFP41 ZFP90 ZMAT3 ZNF107 ZNF382 ZNF385D ZNF43 ZNF462 ZNF619 ZNF678 ZNF703 ZNF814 ZNF85 ZNF850 ZNF883 ZNFX1 ZNRF2 ZSCAN31 ZSWIM5
Column: mmc9.xlsx-Table_S8-Unnamed_2

Paper: PMC12589888
